Source: Rummagene, which extracts columns of genes from supplementary tables. Genes are given as human symbols even where the study used another organism, and not in the table's order.

Genes (10): STEAP1 SCO1 SCO2 ATP7A SLC31A1 ATP7B COX17 COX11 ATOX1 CCS
Column: CAM4-13-e70498.nxml-TABLE_1-Member

Paper: PMC11646948
